Paper: PMC12586522
Gene lists read by software from the paper's tables and supplementary files (Rummagene). Names were converted to human gene symbols, whatever the organism studied; row order is not kept.

Column: 12276_2025_1566_MOESM1_ESM.pdf-0-Antibodies
Genes (10): CD63, HDAC1, HDAC2, PAX8, SLC5A5, TET1, TG, TPO, TSG101, TSHR
